Gene lists read by software from the paper's tables and supplementary files (Rummagene). Names were converted to human gene symbols, whatever the organism studied; row order is not kept.

Genes (43): APOD, ASPN, BDKRB2, CLMP, COL11A1, COL1A1, COL1A2, COL3A1, COL5A1, COL5A2, COL6A3, CPXM1, CRABP2, DCN, DPT, EGFL6, FLRT2, FNDC1, HTRA3, IGF2, ITGBL1, LAMP5, LRRC15, LUM, MATN3, MDFI, MEOX2, MFAP2, MMP2, MMP9, MXRA5, OLFML3, PDPN, PF4, PLA2G5, POSTN, PPBP, PRRX1, SERPINF1, SRPX2, TMEM119, TNF, TUBB1
Column: jci-134-176230-s051.xlsx-Supp_Table_4-Supplementary_Table_4_Median_expression_of_top_DEGs_in_Kidney_vs_All_Metastatic_among_Clear_cell_and_Non-clear_cell_RCC_related_to_Figure_5A_B; jci-134-176230-s052.xlsx-Figure_5-Figure_5_Gene_expression_profiling_of_metastatic_and_kidney_biopsy_sites

Genes (589): ABI1, ABL1, ABL2, ACKR3, ACSL3, ACSL6, ADGRA2, AFDN, AFF1, AFF3, AFF4, AKAP9, AKT1, AKT2, AKT3, ALDH2, ALK, AMER1, APC, AR, ARAF, ARFRP1, ARHGAP26, ARHGEF12, ARID1A, ARID2, ARNT, ASPSCR1, ASXL1, ATF1, ATIC, ATM, ATP1A1, ATP2B3, ATR, ATRX, AURKA, AURKB, AXIN1, AXL, BAP1, BARD1, BCL10, BCL11A, BCL11B, BCL2, BCL2L11, BCL2L2, BCL3, BCL6, BCL7A, BCL9, BCOR, BCORL1, BCR, BIRC3, BLM, BMPR1A, BRAF, BRCA1, BRCA2, BRD3, BRD4, BRIP1, BTG1, BTK, BUB1B, CACNA1D, CALR, CAMTA1, CANT1, CARD11, CARS1, CASP8, CBFA2T3, CBFB, CBL, CBLB, CBLC, CCDC6, CCN6, CCNB1IP1, CCND1, CCND2, CCND3, CCNE1, CD274, CD74, CD79A, CD79B, CDC73, CDH1, CDH11, CDK12, CDK4, CDK6, CDK8, CDKN1B, CDKN2A, CDKN2B, CDKN2C, CDX2, CEBPA, CEP43, CHCHD7, CHEK1, CHEK2, CHIC2, CHN1, CIC, CIITA, CLP1, CLTC, CLTCL1, CNBP, CNOT3, CNTRL, COL1A1, COPB1, COX6C, CREB1, CREB3L1, CREB3L2, CREBBP, CRKL, CRLF2, CRTC1, CRTC3, CSF1R, CSF3R, CTCF, CTLA4, CTNNA1, CTNNB1, CYLD, CYP2D6, DAXX, DDB2, DDIT3, DDR2, DDX10, DDX5, DDX6, DEK, DICER1, DNM2, DNMT3A, DOT1L, EBF1, ECT2L, EGFR, EIF4A2, ELF4, ELK4, ELL, ELN, EML4, EMSY, EP300, EPHA3, EPHA5, EPHB1, EPS15, ERBB2, ERBB3, ERBB4, ERC1, ERCC1, ERCC2, ERCC3, ERCC4, ERCC5, ERG, ESR1, ETV1, ETV4, ETV5, ETV6, EWSR1, EXT1, EXT2, EZH2, EZR, FANCA, FANCC, FANCD2, FANCE, FANCF, FANCG, FANCL, FAS, FBXO11, FBXW7, FCRL4, FEV, FGF10, FGF14, FGF19, FGF23, FGF3, FGF4, FGF6, FGFR1, FGFR2, FGFR3, FGFR4, FH, FHIT, FIP1L1, FLCN, FLI1, FLT1, FLT3, FLT4, FNBP1, FOXA1, FOXL2, FOXO1, FOXO3, FOXO4, FOXP1, FSTL3, FUBP1, FUS, GAS7, GATA1, GATA2, GATA3, GID4, GMPS, GNA11, GNA13, GNAQ, GNAS, GOLGA5, GOPC, GPC3, GPHN, GRIN2A, GSK3B, H3-3A, H3-3B, H3C2, H4C9, HERPUD1, HEY1, HGF, HIP1, HLF, HMGA1, HMGA2, HNF1A, HNRNPA2B1, HOOK3, HOXA11, HOXA13, HOXA9, HOXC11, HOXC13, HOXD11, HOXD13, HRAS, HSP90AA1, HSP90AB1, IDH1, IDH2, IGF1R, IKBKE, IKZF1, IL2, IL21R, IL6ST, IL7R, INHBA, IRF4, IRS2, ITK, JAK1, JAK2, JAK3, JAZF1, JUN, KAT6A, KAT6B, KCNJ5, KDM5A, KDM5C, KDM6A, KDR, KDSR, KEAP1, KIAA1549, KIF5B, KIT, KLF4, KLHL6, KLK2, KMT2A, KMT2C, KMT2D, KNL1, KRAS, KTN1, LASP1, LCK, LCP1, LGR5, LHFPL6, LIFR, LMO1, LMO2, LPP, LRIG3, LRP1B, LYL1, MAF, MAFB, MALT1, MAML2, MAP2K1, MAP2K2, MAP2K4, MAP3K1, MAX, MCL1, MDM2, MDM4, MECOM, MED12, MEF2B, MEN1, MET, MITF, MLF1, MLH1, MLLT1, MLLT10, MLLT11, MLLT3, MLLT6, MN1, MNX1, MPL, MRE11, MRTFA, MSH2, MSH6, MSI2, MSN, MTCP1, MTOR, MUC1, MUTYH, MYB, MYC, MYCL, MYCN, MYD88, MYH11, MYH9, NACA, NBN, NCKIPSD, NCOA1, NCOA2, NCOA4, NDRG1, NF1, NF2, NFE2L2, NFIB, NFKB2, NFKBIA, NIN, NKX2-1, NONO, NOTCH1, NOTCH2, NPM1, NR4A3, NRAS, NSD1, NSD2, NSD3, NT5C2, NTRK1, NTRK2, NTRK3, NUMA1, NUP214, NUP93, NUP98, NUTM1, NUTM2B, OLIG2, OMD, P2RY8, PAFAH1B2, PAK3, PALB2, PATZ1, PAX3, PAX5, PAX7, PAX8, PBRM1, PBX1, PCM1, PCSK7, PDCD1, PDCD1LG2, PDE4DIP, PDGFB, PDGFRA, PDGFRB, PDK1, PER1, PHF6, PHOX2B, PICALM, PIERCE2, PIK3CA, PIK3CG, PIK3R1, PIK3R2, PIM1, PLAG1, PML, PMS1, PMS2, POLE, POT1, POU2AF1, POU5F1, PPARG, PPP2R1A, PRCC, PRDM1, PRDM16, PRF1, PRKAR1A, PRKDC, PRRX1, PSIP1, PTCH1, PTEN, PTPN11, PTPRC, RABEP1, RAC1, RAD21, RAD50, RAD51, RAD51B, RAF1, RALGDS, RANBP17, RAP1GDS1, RARA, RB1, RBM15, RECQL4, REL, RET, RHOH, RICTOR, RMI2, RNF213, RNF43, ROS1, RPL10, RPL22, RPL5, RPN1, RPTOR, RUNX1, SBDS, SDC4, SDHAF2, SDHB, SDHC, SDHD, SEPTIN5, SEPTIN6, SEPTIN9, SET, SETBP1, SETD2, SF3B1, SFPQ, SH2B3, SH3GL1, SLC34A2, SLC45A3, SMAD2, SMAD4, SMARCA4, SMARCB1, SMARCE1, SMO, SNX29, SOCS1, SOX10, SOX2, SPECC1, SPEN, SPOP, SRC, SRGAP3, SRSF2, SRSF3, SS18, SS18L1, SSX1, STAG2, STAT3, STAT4, STAT5B, STIL, STK11, SUFU, SUZ12, SYK, TAF15, TAL1, TAL2, TBL1XR1, TCEA1, TCF12, TCF3, TCF7L2, TCL1A, TENT5C, TERT, TET1, TET2, TFE3, TFEB, TFG, TFPT, TFRC, TGFBR2, THRAP3, TLX1, TLX3, TMPRSS2, TNFAIP3, TNFRSF14, TNFRSF17, TOP1, TP53, TPM3, TPM4, TPR, TRAF7, TRIM26, TRIM27, TRIM33, TRIP11, TRRAP, TSC1, TSC2, TSHR, TTL, U2AF1, UBR5, USP6, VEGFA, VEGFB, VHL, VTI1A, WAS, WDCP, WIF1, WRN, WT1, WWTR1, XPA, XPC, XPO1, YWHAE, ZBTB16, ZMYM2, ZNF217, ZNF331, ZNF384, ZNF521, ZNF703, ZRSR2
Column: jci-134-176230-s051.xlsx-Supp_Table_7-Supplementary_Table_7_Genes_comprising_the_592-gene_and_720-gene_targeted_DNA_panels

Genes (104): AKT1, AKT3, AMER1, APC, ARID1A, ARID2, ASXL1, ATM, B2M, BAP1, BARD1, BCL9, BCOR, BLM, BMPR1A, BRAF, BRCA1, BRCA2, BRIP1, CDC73, CDH1, CDKN1B, CDKN2A, CHEK1, CHEK2, CIC, CREBBP, CYLD, DICER1, DNMT3A, EGFR, EP300, ERCC2, FANCA, FANCC, FANCI, FANCM, FAT1, FBXW7, FH, FLCN, FUBP1, HOXB13, IDH2, JAK1, JAK2, KDM5C, KDM6A, KEAP1, KMT2A, KMT2C, KMT2D, KRAS, LZTR1, MAP2K4, MAP3K1, MEN1, MET, MITF, MLH1, MLH3, MSH2, MSH6, MTOR, MUTYH, NBN, NF1, NF2, NFE2L2, NSD1, PBRM1, PIK3CA, PIK3CB, PIK3R1, PMS2, POT1, PRKDC, PTEN, RAD50, RAD51B, RAD51D, RAF1, RB1, SDHA, SDHB, SETD2, SF3B1, SMAD4, SMARCA4, SMARCB1, SPEN, SPOP, STK11, SUFU, TERT, TET2, TMEM127, TP53, TSC1, TSC2, U2AF1, VHL, WRN, WT1
Column: jci-134-176230-s051.xlsx-Supp_Table_8-Supplementary_Table_8_All_pathogenic_variants_detected_with_corresponding_protein_changes_and_number_of_samples_harboring_each_variant_N_events

Genes (28): AKT1, ARID1A, ASXL1, ATM, BAP1, BMPR1A, CHEK2, ERCC2, FANCI, FAT1, KDM5C, KMT2C, KMT2D, MTOR, MUTYH, NF1, NF2, NFE2L2, PBRM1, PIK3CA, PTEN, RAD50, SETD2, SMARCB1, SPEN, TP53, TSC1, VHL
Column: jci-134-176230-s052.xlsx-Figure_3-Figure_3_Somatic_DNA_alterations_by_site_of_patient_tumor_biopsy

Paper: PMC11245151
